Paper: PMC3596727
Gene lists read by software from the paper's tables and supplementary files (Rummagene). Names were converted to human gene symbols, whatever the organism studied; row order is not kept.

Column: jbr-25-05-309.pdf-3-Unnamed_1; jbr-25-05-309.nxml--Gene
Caption: GJB2 mutation (37/135, 27.41%) with the highest allele frequency of 20.37% (Table 2 and **Table 3**)  Classification of variants in GJB2, GJB3, GJB6, SLC26A4 and SLC26A5 genes identified in all subjectsHomoARGJB3GJB6SLC26A4SLC26A5Polymorphism and AR and undefined
Genes (5): GJB2, GJB3, GJB6, SLC26A4, SLC26A5

Column: jbr-25-05-309.nxml--Variant_classification
Genes (5): AR, GJB3, GJB6, SLC26A4, SLC26A5
